Gene lists read by software from the paper's tables and supplementary files (Rummagene). Names were converted to human gene symbols, whatever the organism studied; row order is not kept.

Genes (7): HLA-C, HLA-B, HLA-DQB1, HLA-DRA, HLA-DPB1, HLA-DQA1, HLA-A
Column: ijms-25-11914.nxml-Table_1-Gene

Genes (9): P2RY11, ZNF365, TNFSF4, EIF3G, CPT1B, TRB, PPAN, TRA, CTSH
Column: ijms-25-11914.nxml-Table_2-Gene

Paper: PMC11593411
